Source: Rummagene, which extracts columns of genes from supplementary tables. Genes are given as human symbols even where the study used another organism, and not in the table's order.

Genes (20): LRP1B, UBN2, VRTN, WARS1, ERP27, GRM4, MINDY4, ATRNL1, KL, TENM3, NDUFS4, RFTN1, MAP1S, UNC5D, CCND2, HAO1, CD96, SLC25A45, BMP2, SGCZ
Column: 12711_2023_Article_817.pdf-6-Nearest_gene

Paper: PMC10311868
